Gene lists read by software from the paper's tables and supplementary files (Rummagene). Names were converted to human gene symbols, whatever the organism studied; row order is not kept.

Genes (5): GAPDH CD86 SNCA IL10 MRC1
Column: 12974_2019_Article_1658.nxml--Rat_gene
Caption: primers used in this experiment were supplied by Sangon Biotech Co., Ltd. (Shanghai) (Table **1**)  Forward and reverse primer sequences for qRT-PCRSNCAGAPDHIL-1βCD86CD206IL-10

Paper: PMC6936070
